Source: Rummagene, which extracts columns of genes from supplementary tables. Genes are given as human symbols even where the study used another organism, and not in the table's order.

Genes (6): MDM2, DDB1, DCAF15, ZNRF3, CRBN, VHL
Column: 41420_2023_Article_1760.nxml--E3_ligase
Caption: Considering the fact that the **2**  Major anti-tumor PROTACs and molecular glues found in CRCCRBNVHLMDM2ZNF43/ZNRF3ZNRF3DCAF15DDB1/

Genes (10): STAT3, SACK1F, SOS1, IGF1R, DHODH, ERBB2, TTK, DDX5, BRD4, NTMT1
Column: 41420_2023_Article_1760.nxml--Target
Caption: Considering the fact that the **2**  Major anti-tumor PROTACs and molecular glues found in CRCCRBNVHLMDM2ZNF43/ZNRF3ZNRF3DCAF15DDB1/

Paper: PMC10725464
